Source: Rummagene, which extracts columns of genes from supplementary tables. Genes are given as human symbols even where the study used another organism, and not in the table's order.

Genes (10): KCNS1 KCNA1 FOXO4 SCARA3 TMCC3 ZNF765 SSBP2 ZNF177 NR5A2 TRIM2
Column: oncotarget-07-37944-s004.docx-0-Gene_targets_for_hsa_piR_009051
Caption: the cut–offs, we identified a total of 306 non–redundant gene targets for six piRNAs (**Supplementary Tables S5A–S5F**)

Genes (178): ROBO4 PKN2 PTCHD1 MAN2A2 CLDN19 IRX4 LRRC2 NRXN1 SLC14A2 LIAS ADAM33 VLDLR KCNH8 CEP68 KCNMA1 ADHFE1 PDE7B RNF180 KIRREL1 FOSB LTBP2 CCDC69 TPT1 PCGF5 KRT15 SHF HLF ALX4 FRMD4A TXNIP ITIH5 SMAD9 CIRBP UACA ST13 ICA1L PRKN NEDD9 ZNF488 SHROOM4 SLC22A3 LYRM7 MSRB3 GTF2IRD2 NRP1 PDCD4 SMYD4 SOX7 ZNF589 KCNMB1 POLR1E TGFB1I1 CPM PPARA PPP1R12B NRIP2 SLC26A4 NFAT5 SLC16A12 SAMD5 SH3TC2 CAV2 NBEA ZHX3 CLPX XPNPEP3 TCF7 KCNN1 MCAM USHBP1 SCN2B IDS MAPKBP1 SEMA5A BICC1 LEPR FGFR1 TMEM130 ZNF333 ZNF135 PLXDC1 SEMA3E COL4A3 TNRC6B SV2B FBXL2 STAC2 RPS9 SOBP ARHGAP26 AP3B2 ZNF483 MYBPC1 ZNF154 DIXDC1 SYNPO2 FUT6 TMT1A LYRM4 SETD5 VSX1 OTUD6A RNF213 GLRA3 FGD5 SLC14A1 MRAS GGT6 PER2 POPDC1 FYRD1 SLC2A4 SLC25A37 LEP ZNF506 PKD2 ANXA11 RPL13 NALCN FANCC ART4 MYOZ3 LRRC28 BHMT2 ESR2 MON1B ZNF366 EPB42 SLC25A26 RASSF6 KIF1B CA5B ST8SIA3 RNF157 TCEAL7 NPTX1 GAB1 LDB3 FILIP1 AKAP9 FER TRPM6 CCBE1 FBXO9 DNAJC18 ZBTB33 NOSTRIN CD160 GNAI1 FGFR2 CRTAP TLE4 DENND2A ZNF561 CUBN PARD6G MICAL3 TMEM64 GNAL KLHL3 EPDR1 CFL2 TRIOBP FGD4 ZNF667 CTDSPL GSTM3 KLK10 CHDH TNFSF12 TRPM3 ACAT1 PIWIL2 SVEP1 PAK3 PCDH11Y NMT2 ATP1A2
Column: oncotarget-07-37944-s004.docx-1-Gene_targets_for_hsa_piR_021032
Caption: the cut–offs, we identified a total of 306 non–redundant gene targets for six piRNAs (**Supplementary Tables S5A–S5F**)

Genes (41): IL22RA1 LUZP1 DAB2IP FRMD1 LAMA4 RPS9 GLB1L3 CRHR1 CAV1 SHANK3 GRID1 H6PD MGLL FOXP2 APOL4 MLXIPL KCNMB1 SCRT1 CCDC38 LILRB5 CTNND1 CLEC4F ZNF395 ALPL AFP ST8SIA3 CPEB1 CALCR OLFML2A ITSN1 AGBL5 UST ADAM11 AGPAT2 PIGR PLEKHA4 TMCC3 CPN2 ARHGAP19 CYGB MYOZ3
Column: oncotarget-07-37944-s004.docx-3-Gene_targets_for_hsa_piR_004153
Caption: the cut–offs, we identified a total of 306 non–redundant gene targets for six piRNAs (**Supplementary Tables S5A–S5F**)

Genes (70): TNFSF12 LIMS2 CPEB1 DAB2IP GRID1 ZNF395 PLAC9 H6PD CCDC120 TLN2 ANGPTL4 FOXP2 ACACB ADAM11 ATP13A4 ERICH1 TMCC3 RGL1 TXNRD2 LYRM4 EPHA2 ST8SIA2 KLB ITSN1 SLC34A2 SLC23A2 SIRPA PIK3IP1 GREM2 JAM3 KCNK17 SCARA3 RSPO1 POM121 CX3CL1 APOL4 TRIM2 FLT4 RPS9 PPARA CCDC38 ALS2CL KCNMB1 RAPGEF3 COLEC11 CTNND1 EPAS1 ALPL LMOD3 ACVR1C TIFA FLRT2 IL33 KLHL29 GNAL INMT FOXO4 SEMA3G GNG2 DCAF1 CLIP3 CLEC4M FUNDC2 NEIL1 ARID5A HNMT P2RX3 IL22RA1 LAMA4 IRX4
Column: oncotarget-07-37944-s004.docx-4-Gene_targets_for_hsa_piR_017716
Caption: the cut–offs, we identified a total of 306 non–redundant gene targets for six piRNAs (**Supplementary Tables S5A–S5F**)

Genes (45): ALG9 RRAD PHLDA1 EREG EPB41L4B TXNRD2 ATP1B2 ITM2C LYRM4 PLCD3 ZNF506 PTPN3 PYGO1 ACO1 GRHL1 MELTF ANKDD1A XPNPEP3 PER2 LEPR PDE2A ARRB1 SLC6A14 ZC3H6 PSTPIP2 GHR DAB2IP ICE2 ANTXR2 LY75 CA5B IL17RD CXCL12 PTCHD1 SEC63 B3GAT1 EHD2 CLPX KCNH8 TMED4 HSD17B13 IGF1 SYNPO2 CDC14B KIF1B
Column: oncotarget-07-37944-s004.docx-5-Gene_targets_for_hsa_piR_019914
Caption: the cut–offs, we identified a total of 306 non–redundant gene targets for six piRNAs (**Supplementary Tables S5A–S5F**)

Paper: PMC5122362
